Paper: PMC9032106
Source: Rummagene, which extracts columns of genes from supplementary tables. Genes are given as human symbols even where the study used another organism, and not in the table's order.

Column: foods-11-01166.nxml--Unnamed_2
Caption: identified, including many metabolic enzymes, structural proteins, and regulatory proteins. These are shown in **Table A1**  DEPs of three groupsHPP/HTACTA2CNN1——MDH2MYL3PGK1MYH7FN1KRT1KRT8LOC101111440TXNDC5LOC101113086GOT1HDHD2BLVRACOX4I1ME1SLC25A12FLNAACTBTPM1TPM4COL1A1FLNCCOL1A2MYH10APOA1FLNBLOC101106313YWHAGMYH8COL3A1ACO2COL4A2AHSGMBALDH9A1TNNT3LOC101112249APOA4GYG1GALMPVALBCYB5R3LOC101109421LOC106990122TTRTTNSLC25A4HRGARPC3PGPCD81EPHX1TAGLN3CLTBTSTD1TMEM43COL5A3SNTB2ThymB4XDCDC1SULT1C4HDDC2TPM3COL6A1MYL1bCALM2KRT77CA1LOC101111992FGBCAV1COL5A2H2AFXMYL2COL5A1APOA2FKBP3AKR7A2LOC101109633TNNI2PSMD5LOC101112491UQCRBJUPCSRP2
Genes (76): KRT77, PGP, TSTD1, FN1, CYB5R3, COL3A1, TPM4, MB, FLNB, TMEM43, AHSG, CALM2, COL6A1, CNN1, PGK1, SLC25A4, ACO2, COX4I1, HDDC2, TTN, GYG1, FLNA, SLC25A12, APOA2, COL1A2, FLNC, JUP, CD81, YWHAG, DCDC1, EPHX1, AKR7A2, TNNI2, FGB, MYL2, PSMD5, ALDH9A1, ACTA2, TPM3, TTR, APOA1, COL4A2, MYL3, PVALB, ACTB, COL1A1, TXNDC5, CSRP2, TNNT3, CAV1, SNTB2, CA1, FKBP3, UQCRB, MYH8, BLVRA, COL5A3, KRT1, H2AX, COL5A1, HDHD2, APOA4, GALM, GOT1, ME1, MYH10, MDH2, KRT8, ARPC3, HRG, CLTB, TPM1, MYH7, SULT1C4, TAGLN3, COL5A2
